Gene lists read by software from the paper's tables and supplementary files (Rummagene). Names were converted to human gene symbols, whatever the organism studied; row order is not kept.

Genes (1716): A1BG, A4GALT, A4GNT, AASDHPPT, ABHD10, ABLIM3, ABO, ACAA1, ACADM, ACADSB, ACADVL, ACAN, ACAP2, ACAT1, ACAT2, ACBD6, ACE, ACOT13, ACP1, ACP5, ACP6, ACSF2, ACVRL1, ACY1, ACYP2, ADA2, ADAM22, ADAM23, ADAM9, ADAMTS13, ADAMTS5, ADAMTSL1, ADAMTSL2, ADGRE2, ADGRE5, ADGRF5, ADH1A, ADH1C, ADH4, ADH5, ADH6, ADH7, ADI1, ADIPOQ, ADK, ADM2, ADPRS, ADSS1, AFM, AGER, AGFG1, AGRN, AGRP, AGT, AHSG, AIF1, AIF1L, AKR1A1, AKR1B1, AKR1C3, AKR1C4, AKR1D1, AKR7A2, AKR7A3, ALAD, ALCAM, ALDH1A1, ALDH2, ALDH3A1, ALDH3B1, ALDH6A1, ALDOB, ALDOC, ALKBH3, ALOX15B, ALPG, AMBP, AMIGO2, AMY1A, AMY2A, AMY2B, ANG, ANGPT1, ANGPT2, ANGPTL1, ANGPTL3, ANGPTL4, ANKRD27, ANTXR1, ANTXR2, ANXA1, ANXA11, ANXA2, ANXA4, ANXA5, ANXA7, AOC1, AOC2, AP1G2, AP2A2, APCS, APLP2, APMAP, APOA1, APOA4, APOA5, APOB, APOBEC3G, APOC1, APOC3, APOE, APOF, APOH, APOL1, APOL3, APOM, APP, APRT, ARB2A, ARF4, ARFIP1, ARG1, ARHGAP25, ARHGAP45, ARHGEF25, ARL3, ARL4D, ARPC1B, ARRB1, ARSA, ARSB, ART3, ART4, AS3MT, ASAH2, ASB9, ASF1A, ASGR1, ASIP, ASL, ASPH, ASPN, ASRGL1, ATF6, ATF6B, ATP1B2, ATRN, ATXN3, AZGP1, B3GALT6, B3GAT3, B3GLCT, B3GNT2, B3GNT8, B4GALT1, B4GALT2, B4GALT6, B4GALT7, BCAM, BCAN, BCAT2, BCHE, BCL10, BDH2, BDNF, BET1L, BID, BIN1, BLVRA, BLVRB, BMP1, BMP7, BMPER, BOC, BOLA1, BOLA3, BPGM, BPHL, BPI, BPIFA2, BPIFB1, BPNT1, BPNT2, BRD2, BRSK2, BST1, BTC, BTD, BTN3A1, BTN3A3, BTNL8, C1QC, C1QL1, C1QTNF3, C1QTNF5, C1QTNF9, C1R, C1RL, C1S, C1orf198, C1orf56, C2, C3, C4BPA, C5, C6, C7, C8G, C9, CA1, CA10, CA11, CA12, CA13, CA3, CA6, CA8, CACNA2D3, CACYBP, CADM1, CALB2, CALCB, CALCOCO2, CAMK2D, CAMP, CAPG, CAPN2, CASS4, CAT, CBL, CBLIF, CBLN1, CBLN4, CBR1, CBR3, CCDC126, CCDC134, CCDC50, CCDC80, CCL11, CCL14, CCL15, CCL16, CCL17, CCL18, CCL19, CCL21, CCL22, CCL23, CCL25, CCL27, CCL28, CCL3, CCL5, CCL7, CCL8, CCM2, CCN3, CCN4, CCN5, CCNH, CCS, CCT5, CD109, CD14, CD160, CD177, CD200, CD200R1, CD209, CD244, CD248, CD274, CD300A, CD300C, CD33, CD36, CD4, CD46, CD48, CD55, CD58, CD59, CD5L, CD68, CD7, CD72, CD86, CD8A, CDCP1, CDH17, CDH5, CDHR5, CDKN1B, CDNF, CDON, CEACAM8, CEL, CELA2A, CEMIP2, CES1, CETN3, CFB, CFD, CFH, CFHR1, CFHR2, CFHR3, CFHR4, CFHR5, CFI, CFL2, CHAD, CHGA, CHGB, CHI3L1, CHI3L2, CHIT1, CHKB, CHL1, CHMP2B, CHMP3, CHRD, CHRDL2, CHST11, CHST12, CHST15, CHST4, CHST9, CILP2, CINP, CKMT1A, CKMT2, CLEC11A, CLEC12A, CLEC1B, CLEC3B, CLEC4C, CLEC4G, CLIC5, CLINT1, CLMP, CLN5, CLPS, CLSTN1, CLSTN2, CMBL, CMPK1, CNDP1, CNN1, CNP, CNPY3, CNRIP1, CNTFR, CNTN1, CNTN2, CNTN4, CNTN5, CNTNAP2, COCH, COL10A1, COL11A2, COL15A1, COL18A1, COL1A1, COL28A1, COL2A1, COL3A1, COL6A1, COL6A2, COL6A3, COL9A1, COLEC10, COLEC11, COLEC12, COLGALT1, COMP, COMT, CP, CPA4, CPB1, CPB2, CPLX1, CPM, CPN2, CPNE1, CPOX, CPQ, CPXM1, CPZ, CR1, CR2, CRABP2, CRADD, CRAT, CREB3L4, CREG1, CRELD1, CRH, CRHBP, CRIP2, CRIPTO, CRISP2, CRISPLD2, CRLF1, CRNN, CROT, CRP, CRTAC1, CRTAM, CRYBB1, CRYGD, CRYZ, CSF1R, CSF2RB, CSGALNACT2, CSK, CSRP1, CST1, CST2, CST3, CST4, CST5, CST6, CST7, CTRB1, CTRB2, CTSB, CTSD, CTSE, CTSF, CTSH, CTSO, CTSS, CTSV, CTSZ, CX3CL1, CXCL1, CXCL10, CXCL11, CXCL12, CXCL16, CXCL5, CXCL6, CXCL8, CXCL9, CYB5A, CYB5D2, CYB5R2, CYRIB, CYTL1, DAPK2, DAPP1, DARS1, DARS2, DBI, DBNL, DCLK1, DCTD, DCTPP1, DCXR, DDOST, DECR1, DECR2, DEF6, DEFA5, DEFB1, DEFB104A, DEFB4A, DHX58, DKK1, DKK3, DKKL1, DLK1, DLK2, DLL1, DLL4, DMKN, DNAJA4, DNAJB1, DNAJB11, DNAJB12, DNAJB14, DNAJB4, DNAJB6, DNAJB9, DNAJC10, DNAJC17, DNAJC27, DNAJC30, DNER, DNPH1, DOC2B, DOK2, DPEP1, DPEP2, DPP7, DPT, DPY30, DSC2, DSCAM, DSG2, DTD1, DTD2, DTYMK, DUSP28, DUT, DYNLL2, EBI3, ECH1, ECHS1, ECI1, ECI2, ECM1, EDAR, EDIL3, EFEMP1, EFNA3, EFNB1, EFNB2, EGF, EGFLAM, EGFR, EGLN1, EHBP1, EIF1AD, EIF2B1, ELANE, ELMO1, EMILIN3, ENDOU, ENG, ENGASE, ENO2, ENO3, ENPEP, ENPP2, ENPP5, ENPP6, ENPP7, ENTPD1, ENTPD5, ENTPD6, EPB41, EPHA1, EPHA10, EPHA2, EPHA4, EPHA5, EPHB1, EPHB2, EPHB4, EPHB6, ERAP1, ERAP2, ERBB3, ERLEC1, ERO1B, ESAM, ESD, ESM1, ESS2, ETFA, EVA1C, EVL, F10, F11, F13B, F2, F5, F7, FABP1, FABP2, FABP4, FAH, FAHD1, FAIM, FAM151A, FAM171A1, FAM171B, FAM177A1, FAM20A, FAM20B, FAM234B, FAM3B, FAM3D, FAP, FAS, FBLN1, FBLN5, FBP1, FBP2, FCER2, FCGR2A, FCGR2B, FCGR3A, FCGR3B, FCMR, FCN1, FCN2, FCN3, FCRL1, FCRL3, FCRL4, FCRL6, FCRLB, FER, FETUB, FGF2, FGF23, FGFBP1, FGFBP3, FGFR1, FGFR3, FGG, FGL1, FGL2, FGR, FH, FHIT, FIS1, FJX1, FKBP1B, FKBP2, FKBP4, FKBP7, FLII, FLRT2, FLRT3, FLT1, FLT4, FMOD, FN1, FOLH1, FOLR2, FOLR3, FOXO3, FRZB, FSTL1, FSTL3, FSTL4, FTCD, FTL, FUT3, FUT5, FUT8, G3BP1, GAA, GABARAPL2, GALNT13, GALNT16, GALP, GAPDH, GAS1, GAS6, GATM, GBP1, GBP2, GC, GCA, GCKR, GCLM, GDF15, GDI2, GFER, GFRA1, GFRA2, GFRAL, GFUS, GGH, GGPS1, GHR, GIP, GKN2, GLB1, GLCE, GLIPR1, GLIPR2, GLO1, GLRX, GLRX2, GLRX3, GLTPD2, GLUL, GM2A, GMDS, GMPR, GMPR2, GNLY, GNMT, GNPDA1, GNPNAT1, GNPTG, GNRH2, GOLM1, GOLM2, GP1BA, GP5, GP6, GPC1, GPC5, GPC6, GPCPD1, GPD1, GPN1, GPNMB, GPT, GPX1, GPX7, GRAMD1C, GRAP, GRAP2, GREM1, GREM2, GRHPR, GRN, GSN, GSR, GSS, GSTA1, GSTM1, GSTM3, GSTM4, GSTO1, GSTP1, GSTT2B, GSTZ1, GUCA2B, GUK1, GUSB, GXYLT1, GZMA, GZMB, GZMK, GZMM, H1-10, H6PD, HABP4, HADH, HAGH, HAPLN1, HAVCR1, HAVCR2, HBEGF, HBQ1, HBZ, HDGF, HDGFL3, HDHD2, HDHD3, HEBP1, HEXB, HEXIM1, HEXIM2, HGD, HGF, HGFAC, HHIP, HIBCH, HINT1, HK2, HLA-DQA2, HMBS, HMOX1, HNRNPAB, HOMER2, HP, HPCAL1, HPGDS, HPSE, HRG, HS3ST3B1, HS6ST1, HSD17B14, HSF1, HSP90B1, HSPA13, HSPA1A, HSPA1L, HSPB1, HSPG2, HTATIP2, HTN3, HTRA1, HYAL1, IBSP, ICAM1, ICAM4, ICAM5, IDH1, IDI1, IDI2, IDO1, IDUA, IER3, IFI16, IFIT3, IFNAR1, IFNGR1, IFNL3, IFNLR1, IGDCC4, IGF1R, IGF2R, IGFALS, IGFBP1, IGFBP2, IGFBP3, IGFBP4, IGFBP5, IGFBP6, IGFBP7, IGFLR1, IGLL1, IGLON5, IGSF3, IGSF8, IHH, IL10RB, IL11RA, IL12B, IL12RB1, IL15RA, IL16, IL17B, IL17RA, IL17RD, IL18R1, IL18RAP, IL1R1, IL1R2, IL1RAP, IL1RN, IL20RA, IL22, IL22RA2, IL27RA, IL2RA, IL2RB, IL33R, IL36R, IL5RA, IL6R, IL6ST, IL7R, IL9, INHBA, INHBB, INHBC, INPP5B, INSL5, INSR, IRAG1, IRAK4, IRF2, IRF3, ISG15, ISLR2, ISOC1, ITGA2, ITIH1, ITIH2, ITIH3, ITIH4, ITIH5, ITLN1, ITPA, ITPKA, IVD, JAG1, JUND, KCNAB2, KDR, KIAA1549L, KIR2DL3, KIR2DL4, KIRREL2, KIT, KL, KLB, KLC1, KLK10, KLK11, KLK12, KLK13, KLK14, KLK3, KLK7, KLK8, KLKB1, KLRB1, KNG1, KPNA2, KPNA6, KREMEN1, KRT1, KRT20, KRT5, KYAT3, KYNU, LAG3, LAMC2, LANCL1, LAP3, LARGE1, LAYN, LBP, LCN1, LCN2, LCP1, LCT, LDHA, LDHB, LDHC, LDLRAP1, LEAP2, LECT2, LEFTY2, LEPR, LGALS2, LGALS3, LGALS3BP, LGALS4, LGALS9, LGALSL, LGMN, LGR4, LGR5, LHB, LIFR, LILRA2, LILRA4, LILRA5, LILRA6, LILRB1, LILRB2, LILRB3, LILRB5, LIMA1, LINGO1, LIPN, LMAN2, LMAN2L, LOXL3, LPO, LRIG1, LRIG3, LRP10, LRP11, LRP12, LRP4, LRP8, LRPAP1, LRRC15, LRRC32, LRRC4B, LRRC4C, LRRTM2, LRRTM4, LSAMP, LTA, LTBP4, LTF, LUM, LY75, LY9, LYPD3, LYPLAL1, LYVE1, LYZ, LZIC, MAGI2, MAN1A2, MAN1C1, MAN2B2, MANBA, MANEA, MANF, MANSC1, MANSC4, MAP1LC3A, MAP2K1, MAP2K3, MAP3K3, MAPK12, MAPK13, MAPK3, MAPK8, MAPK9, MAPKAPK2, MAPRE1, MAPRE2, MARK3, MASP1, MATN2, MATN3, MATN4, MAX, MBL2, MCEE, MCEMP1, MCF2L, MCL1, MDGA1, MDGA2, MDH1, MDK, MESD, MET, METAP1, METTL24, MFAP2, MFAP4, MFGE8, MFNG, MGAT1, MGAT2, MGAT4B, MGAT4C, MGP, MIA, MICA, MICB, MINPP1, MLN, MMAB, MMP1, MMP10, MMP12, MMP13, MMP16, MMP19, MMP2, MMP7, MMP8, MMP9, MPG, MPO, MPPED2, MPST, MRC1, MRC2, MSMB, MSMP, MSR1, MST1, MTHFD1, MTHFD2, MTHFS, MTHFSD, MTRF1L, MUC16, MUSK, MVD, MX1, MXRA7, MYBPC1, MYOC, MYOM2, MYORG, MYZAP, MZB1, NAAA, NADK, NAGK, NAGLU, NAGPA, NANS, NAP1L4, NAPG, NAXE, NBL1, NCAM1, NCAM2, NCAN, NCF1, NCR1, NCR3, NDE1, NDRG3, NDST1, NECTIN2, NECTIN4, NEGR1, NEK7, NELL1, NEO1, NETO1, NEU1, NFASC, NFKB1, NHEJ1, NID1, NID2, NIT2, NLGN1, NLGN2, NMB, NME2, NME4, NMRAL1, NMRK1, NMT1, NMT2, NNMT, NOG, NOTCH1, NOTCH3, NOTUM, NPDC1, NPL, NPNT, NPPA, NPPB, NPTX1, NPTX2, NPTXR, NPW, NQO1, NQO2, NRBP1, NRCAM, NRP1, NRP2, NRXN3, NSFL1C, NT5C, NT5C2, NT5C3A, NT5C3B, NT5DC3, NT5E, NT5M, NTF3, NTM, NTN1, NTN4, NTNG1, NTRK2, NTRK3, NUCB1, NUDCD3, NUDT12, NUDT2, NUDT5, NUDT9, OAF, OBP2B, OGN, OLA1, OLFM1, OLFM2, OLFML3, OLR1, OMD, OPCML, OSMR, OVCA2, OXT, P4HB, PAICS, PAK4, PAM, PARK7, PARP1, PARVA, PATE4, PAWR, PCBD1, PCBD2, PCDH10, PCDH9, PCNP, PCOLCE, PCOLCE2, PCSK1, PCSK2, PCSK7, PCSK9, PCYOX1, PDCD1LG2, PDCD5, PDCD6, PDCD6IP, PDE4A, PDE5A, PDGFA, PDGFD, PDGFRA, PDGFRB, PDGFRL, PDHX, PDIA5, PDK1, PDLIM1, PDLIM4, PDXK, PEAR1, PEBP1, PECR, PELO, PENK, PEX14, PF4, PF4V1, PFKM, PGD, PGLS, PGLYRP1, PGLYRP2, PGLYRP3, PGM1, PGM2, PGP, PGRMC1, PHPT1, PI3, PIANP, PIGR, PIK3CG, PILRA, PIP, PIP4K2A, PKDCC, PKLR, PKM, PKP2, PLA2G12B, PLA2G2A, PLA2G7, PLA2R1, PLAAT2, PLAT, PLAU, PLAUR, PLCG1, PLCG2, PLD3, PLEK, PLEKHA1, PLEKHA7, PLG, PLOD2, PLOD3, PLTP, PLXNA1, PLXNA4, PLXNB2, PLXNC1, PLXND1, PMEL, PMM1, PMM2, PMVK, PNKP, PNLIP, PNLIPRP1, PNLIPRP2, PNP, POFUT1, POFUT3, POGLUT1, POGLUT3, POLI, POLM, POMC, POMGNT2, POR, POSTN, PPA1, PPA2, PPCS, PPIC, PPID, PPIE, PPIH, PPIL1, PPP1R14A, PPP1R1A, PPP2R5A, PPT1, PRCP, PRDX1, PRDX6, PREP, PRG3, PRKCA, PRKCB, PRKCSH, PROC, PROK2, PROS1, PRPSAP1, PRPSAP2, PRSS1, PRSS2, PRSS22, PRSS27, PRSS3, PRSS57, PRSS8, PRTN3, PRXL2A, PSAP, PSAPL1, PSAT1, PSG3, PSG4, PSG5, PSG7, PSG9, PSMB1, PSMB4, PSMD9, PSME1, PSME2, PTEN, PTGDS, PTGES2, PTGFRN, PTGR1, PTGR3, PTHLH, PTK7, PTN, PTPN7, PTPN9, PTPRJ, PTPRS, PTPRU, PXDN, PYGL, PYY, PZP, QDPR, QPCT, QPCTL, QSOX2, RAB1A, RAB21, RAB31, RAB6B, RAD23B, RAD51D, RALB, RAP1GDS1, RARRES1, RARRES2, RBM17, RBP1, RBP4, RBP5, RBP7, RCAN1, RCN1, RECQL, REG1A, REG1B, REG3A, REG3G, REG4, RELT, REN, RET, RETN, REXO2, RFESD, RFK, RGMA, RGMB, RGS18, RHOC, RIDA, RIGI, RIPK2, RMDN1, RNASE1, RNASE2, RNASE3, RNASE4, RNASE6, RNASET2, RNPEP, ROBO1, ROBO2, ROR1, ROR2, RPE, RPIA, RPN1, RPS6KA1, RRM1, RRM2B, RSPO1, RSPO3, RSPO4, RTN4IP1, RTN4R, RTP4, S100A12, S100A14, S100A16, S100A2, S100A4, S100A6, S100A7, S100A9, SAA1, SAA2, SAA4, SAR1A, SARS2, SAT2, SBDS, SCARA5, SCARF1, SCARF2, SCG3, SCGB3A1, SCGN, SCIN, SCO2, SCUBE1, SCUBE3, SDCBP2, SDF2, SDF2L1, SDSL, SECTM1, SELE, SELENOW, SELL, SELP, SELPLG, SEMA3E, SEMA3G, SEMA4A, SEMA4C, SEMA4D, SEMA5A, SEMA6A, SEMA6B, SEMA7A, SEPSECS, SEPTIN11, SERPINA1, SERPINA10, SERPINA11, SERPINA12, SERPINA3, SERPINA4, SERPINA5, SERPINA9, SERPINB1, SERPINB13, SERPINB4, SERPINB5, SERPINB8, SERPINC1, SERPINE1, SERPINE2, SERPINF1, SERPINF2, SERPING1, SERPINH1, SEZ6L, SF3B4, SFRP1, SFRP4, SFTA2, SFTPB, SFTPD, SGK3, SH3BGRL2, SH3BGRL3, SH3BP2, SH3GLB2, SHANK3, SHBG, SHH, SHMT1, SIAE, SIGLEC1, SIGLEC12, SIGLEC14, SIGLEC5, SIGLEC6, SIGLEC7, SIGLEC9, SIRPA, SIRPB1, SIRPG, SLAMF6, SLAMF7, SLIT2, SLITRK1, SLITRK3, SLITRK5, SLITRK6, SLMAP, SMAD1, SMAP1, SMOC1, SMOC2, SMPD1, SMPDL3A, SNAP29, SNCA, SNPH, SNUPN, SNX1, SNX8, SOD3, SORCS1, SORD, SPARC, SPARCL1, SPART, SPATA20, SPHK1, SPHK2, SPINK1, SPINK2, SPINK4, SPINK5, SPINK6, SPINK7, SPINT1, SPINT2, SPINT3, SPOCK2, SPOCK3, SPON1, SPON2, SPP1, SRA1, SRGN, SRI, ST13, ST3GAL1, ST3GAL6, ST6GALNAC6, ST8SIA6, STAMBP, STAMBPL1, STARD5, STAT3, STAT6, STC1, STIM1, STX7, STX8, SUB1, SULT1A3, SULT2A1, SUMO3, SVEP1, SWAP70, SYK, SYT11, TAC1, TAFA5, TAGLN, TAGLN2, TALDO1, TAPBP, TAPBPL, TBCB, TBCE, TCEA2, TCL1A, TCN1, TCN2, TEC, TEK, TES, TESC, TF, TFF1, TFF2, TFF3, TFPI, TFPI2, TFRC, TG, TGFBI, TGFBR3, TGM2, TGM3, TGM4, THBS1, THBS2, THBS3, THBS4, THG1L, THSD1, THYN1, TIE1, TIGIT, TIMD4, TIMP2, TIMP3, TIMP4, TIRAP, TLE5, TLL1, TLR1, TLR2, TLR3, TMEFF1, TMEM106A, TMEM106B, TMEM132A, TMEM132B, TMEM132C, TMEM132D, TMEM190, TMEM9, TNC, TNFAIP3, TNFAIP6, TNFAIP8, TNFRSF11B, TNFRSF17, TNFRSF19, TNFRSF1A, TNFRSF1B, TNFRSF21, TNFSF12, TNFSF13B, TNFSF14, TNFSF15, TNFSF8, TNR, TNXB, TP53I3, TPI1, TPM4, TPP1, TPSAB1, TPSB2, TPST1, TPST2, TRDMT1, TREM1, TREM2, TREML1, TREML2, TRIL, TRIM3, TRIO, TSG101, TSSC4, TSTD1, TTL, TWSG1, TXNDC12, TXNDC15, TXNDC5, TXNL4B, TYRO3, UAP1, UBASH3B, UBE2C, UBE2N, UBLCP1, UBXN2B, UCMA, UGDH, UGT1A1, UGT1A6, ULK3, UNC5B, UNC5C, UNC5D, UPP1, UROD, UROS, USP15, USP8, UST, UXS1, VARS1, VASN, VAT1, VAV1, VEGFA, VEGFC, VIM, VIT, VNN2, VOPP1, VPS26A, VSIR, VTA1, VTN, VWA1, VWA2, VWC2, VWF, WARS1, WBP2, WFDC1, WFDC2, WFDC5, WFIKKN1, WFIKKN2, WIF1, WWOX, XPNPEP1, XRCC4, XXYLT1, YWHAB, ZFAND1, ZG16B, ZYX
Column: iovs-67-2-21_s002.xlsx-Sheet22-Unnamed_1

Genes (1131): A1BG, A4GALT, ABO, ACAA1, ACADSB, ACAN, ACAT2, ACE, ACP1, ACP5, ACP6, ACVRL1, ACY1, ACYP2, ADA2, ADAM22, ADAM23, ADAMTS13, ADAMTS5, ADAMTSL1, ADAMTSL2, ADGRE2, ADGRE5, ADGRF5, ADH5, ADH6, ADH7, ADIPOQ, ADPRS, ADSS1, AFM, AGER, AGRN, AGRP, AGT, AHSG, AIF1, AIF1L, AKR1A1, AKR1B1, AKR1C3, AKR1C4, AKR7A3, ALAD, ALCAM, ALDH6A1, ALDOC, ALKBH3, ALPG, AMBP, AMIGO2, AMY1A, AMY2A, AMY2B, ANG, ANGPT2, ANGPTL1, ANGPTL3, ANTXR2, ANXA11, ANXA2, ANXA4, ANXA5, ANXA7, AOC1, AOC2, AP1G2, APCS, APMAP, APOA1, APOA5, APOBEC3G, APOC1, APOC3, APOE, APOF, APOH, APOL1, APOL3, APOM, APRT, ARF4, ARFIP1, ARG1, ARHGEF25, ARL3, ARSB, ART3, ART4, ASAH2, ASGR1, ASIP, ASL, ASPH, ASPN, ASRGL1, ATP1B2, ATRN, ATXN3, AZGP1, B3GAT3, B3GLCT, B3GNT2, B3GNT8, B4GALT1, B4GALT2, B4GALT6, B4GALT7, BCAM, BCAN, BCHE, BDH2, BDNF, BIN1, BLVRB, BMPER, BOC, BOLA1, BPI, BPIFB1, BPNT2, BRSK2, BST1, BTC, BTD, BTN3A3, BTNL8, C1QC, C1QL1, C1QTNF3, C1QTNF5, C1R, C1RL, C1S, C1orf56, C2, C4BPA, C5, C6, C7, C8G, C9, CA1, CA10, CA13, CA3, CA6, CA8, CACNA2D3, CALCB, CAMP, CAPG, CAPN2, CAT, CBLIF, CBLN1, CBLN4, CBR1, CBR3, CCDC126, CCDC134, CCDC80, CCL11, CCL14, CCL15, CCL16, CCL17, CCL18, CCL21, CCL22, CCL23, CCL25, CCL3, CCL5, CCL7, CCL8, CCN4, CCN5, CD109, CD14, CD177, CD209, CD244, CD248, CD274, CD300A, CD300C, CD33, CD36, CD46, CD48, CD55, CD58, CD59, CD5L, CD68, CD7, CD8A, CDCP1, CDH17, CDH5, CDNF, CDON, CEACAM8, CEL, CEMIP2, CFB, CFD, CFH, CFHR1, CFHR2, CFHR4, CFHR5, CFI, CHGA, CHI3L1, CHIT1, CHKB, CHL1, CHMP2B, CHRDL2, CHST11, CHST12, CHST15, CHST9, CLEC11A, CLEC12A, CLEC1B, CLEC3B, CLIC5, CLMP, CLPS, CLSTN1, CLSTN2, CMBL, CNDP1, CNRIP1, CNTFR, CNTN1, CNTN2, CNTN4, CNTN5, CNTNAP2, COCH, COL10A1, COL11A2, COL15A1, COL18A1, COL1A1, COL2A1, COL3A1, COL6A1, COL6A2, COL6A3, COL9A1, COLEC11, COLEC12, COLGALT1, COMP, CPA4, CPB1, CPB2, CPM, CPN2, CPNE1, CPOX, CPQ, CPXM1, CPZ, CR1, CR2, CRABP2, CRADD, CREB3L4, CREG1, CRELD1, CRHBP, CRIPTO, CRISP2, CRISPLD2, CRLF1, CROT, CRP, CRTAC1, CRTAM, CRYZ, CSF1R, CSF2RB, CST1, CST2, CST3, CST4, CST5, CST6, CST7, CTRB1, CTRB2, CTSB, CTSD, CTSE, CTSH, CTSO, CTSS, CTSV, CTSZ, CXCL1, CXCL11, CXCL12, CXCL16, CXCL6, CYB5D2, CYB5R2, CYTL1, DAPK2, DCLK1, DCTD, DECR1, DECR2, DEF6, DEFB1, DEFB104A, DEFB4A, DHX58, DKK1, DKK3, DLK1, DLL1, DNAJB11, DNAJB4, DNAJC17, DNAJC30, DNER, DPEP1, DPEP2, DPP7, DPT, DSC2, DSCAM, DSG2, DTD1, DTYMK, DUSP28, EBI3, ECH1, ECI1, ECI2, ECM1, EDAR, EDIL3, EFEMP1, EFNB2, EGF, EGFLAM, EGFR, EGLN1, ELANE, ELMO1, EMILIN3, ENG, ENGASE, ENO3, ENPEP, ENPP2, ENPP5, ENPP7, ENTPD1, ENTPD5, EPB41, EPHA1, EPHA2, EPHA4, EPHA5, EPHB1, EPHB2, EPHB4, EPHB6, ERAP1, ERAP2, ESAM, ESD, ESM1, EVL, F10, F11, F13B, F2, F5, F7, FABP2, FAH, FAIM, FAM151A, FAM171B, FAM177A1, FAM20A, FAM20B, FAM234B, FAM3B, FAM3D, FAP, FAS, FBLN1, FBLN5, FBP1, FBP2, FCER2, FCGR2A, FCGR2B, FCGR3A, FCGR3B, FCN1, FCN2, FCN3, FCRL1, FCRL3, FCRL4, FCRLB, FETUB, FGF2, FGFBP3, FGFR1, FGFR3, FGL1, FGR, FHIT, FJX1, FKBP1B, FKBP4, FKBP7, FLRT2, FLRT3, FLT4, FMOD, FOLR3, FRZB, FSTL1, FSTL4, FTCD, FUT3, FUT5, FUT8, GAA, GALNT16, GAS1, GAS6, GBP1, GCA, GCLM, GDF15, GFRA2, GFRAL, GGH, GHR, GKN2, GLCE, GLIPR2, GLO1, GLRX2, GLTPD2, GM2A, GMPR, GMPR2, GNLY, GNMT, GNPDA1, GNPTG, GNRH2, GOLM1, GP1BA, GP5, GP6, GPC1, GPC5, GPCPD1, GPNMB, GPX7, GRAMD1C, GREM1, GRHPR, GRN, GSN, GSR, GSTA1, GSTM1, GSTM3, GSTM4, GSTO1, GSTP1, GSTT2B, GSTZ1, GUCA2B, GUK1, GUSB, GXYLT1, GZMA, GZMK, H6PD, HABP4, HAGH, HAPLN1, HAVCR1, HAVCR2, HBZ, HDHD2, HEBP1, HEXB, HGD, HGFAC, HHIP, HIBCH, HK2, HLA-DQA2, HMOX1, HNRNPAB, HP, HPGDS, HPSE, HRG, HS6ST1, HSD17B14, HSP90B1, HSPA1A, HSPA1L, HSPB1, HSPG2, HTATIP2, HTN3, HTRA1, HYAL1, ICAM1, ICAM4, ICAM5, IDH1, IDUA, IFNAR1, IFNGR1, IFNLR1, IGDCC4, IGF1R, IGF2R, IGFALS, IGFBP1, IGFBP2, IGFBP3, IGFBP7, IGFLR1, IGLL1, IGLON5, IGSF3, IHH, IL11RA, IL12B, IL15RA, IL16, IL17RA, IL17RD, IL18R1, IL1R1, IL1R2, IL1RAP, IL1RN, IL22RA2, IL27RA, IL33R, IL36R, IL5RA, IL6R, IL6ST, INHBB, INHBC, INPP5B, IRAG1, ISG15, ISLR2, ISOC1, ITIH1, ITIH2, ITIH3, ITIH5, ITLN1, ITPA, IVD, KDR, KIAA1549L, KIR2DL3, KIR2DL4, KIRREL2, KL, KLB, KLK10, KLK11, KLK13, KLK14, KLK3, KLK8, KLKB1, KLRB1, KNG1, KREMEN1, KRT20, KRT5, KYAT3, KYNU, LAG3, LAMC2, LAP3, LARGE1, LBP, LCP1, LCT, LDHB, LDLRAP1, LEAP2, LECT2, LEFTY2, LEPR, LGALS2, LGALS3, LGALS3BP, LGMN, LGR4, LHB, LIFR, LILRA2, LILRA4, LILRA5, LILRA6, LILRB1, LILRB2, LILRB3, LILRB5, LINGO1, LIPN, LPO, LRIG1, LRIG3, LRP11, LRP12, LRP4, LRP8, LRPAP1, LRRC15, LRRC4B, LRRC4C, LSAMP, LTF, LUM, LY75, LY9, LYVE1, LYZ, MAGI2, MAN1A2, MAN1C1, MAN2B2, MANBA, MANEA, MANSC1, MANSC4, MAPK9, MATN2, MATN3, MATN4, MBL2, MCF2L, MDGA1, MDGA2, MDK, MET, METTL24, MFAP2, MFAP4, MFGE8, MGAT4B, MGP, MIA, MICA, MICB, MLN, MMAB, MMP1, MMP10, MMP12, MMP19, MMP2, MMP7, MMP8, MPO, MPPED2, MPST, MRC1, MRC2, MSMB, MSR1, MST1, MTHFD1, MTHFD2, MTHFS, MTHFSD, MUC16, MX1, MXRA7, MYOC, MYOM2, MZB1, NAAA, NAGK, NAGLU, NAGPA, NCAM1, NCAM2, NCAN, NCF1, NCR1, NCR3, NDST1, NEGR1, NELL1, NEO1, NETO1, NFASC, NHEJ1, NID1, NID2, NIT2, NLGN1, NMB, NME4, NMRAL1, NMRK1, NOG, NOTCH1, NOTUM, NPL, NPNT, NPPB, NPTX1, NPTX2, NPTXR, NPW, NQO1, NQO2, NRP1, NRP2, NRXN3, NT5C, NT5C2, NT5C3B, NT5DC3, NT5E, NTF3, NTM, NTN1, NTN4, NTNG1, NTRK3, NUCB1, NUDT12, NUDT2, NUDT9, OAF, OBP2B, OGN, OLFM1, OLFM2, OLFML3, OLR1, OPCML, OSMR, OXT, P4HB, PAM, PARK7, PARVA, PCBD1, PCDH9, PCOLCE, PCOLCE2, PCSK1, PCSK7, PCSK9, PCYOX1, PDCD1LG2, PDCD5, PDCD6, PDE4A, PDE5A, PDGFA, PDGFD, PDGFRA, PDGFRB, PDGFRL, PDHX, PDIA5, PDK1, PDXK, PEAR1, PEBP1, PENK, PF4, PF4V1, PGLS, PGLYRP1, PGLYRP2, PGM1, PGM2, PGP, PHPT1, PI3, PILRA, PIP, PKDCC, PKLR, PKP2, PLA2G12B, PLA2G2A, PLA2G7, PLA2R1, PLAT, PLAU, PLAUR, PLCG2, PLEK, PLEKHA1, PLEKHA7, PLG, PLOD3, PLTP, PLXNA1, PLXNB2, PLXNC1, PLXND1, PMEL, PMM2, PMVK, PNLIP, PNLIPRP1, PNLIPRP2, PNP, POFUT1, POFUT3, POGLUT1, POGLUT3, POLM, POMC, POMGNT2, POR, POSTN, PPA1, PPIC, PPID, PPIE, PPIH, PPIL1, PPP1R14A, PPT1, PRCP, PRDX1, PREP, PRG3, PRKCA, PROC, PROK2, PRSS2, PRSS22, PRSS27, PRSS3, PRSS57, PRSS8, PRTN3, PSAP, PSAPL1, PSAT1, PSG3, PSG4, PSG5, PSG9, PSMB1, PSMB4, PSME2, PTGFRN, PTGR1, PTHLH, PTK7, PTN, PTPRJ, PTPRU, PXDN, PYGL, PYY, PZP, QDPR, QPCT, QPCTL, QSOX2, RAB31, RARRES1, RARRES2, RBM17, RECQL, REG1A, REG1B, REG3A, REG3G, REG4, REN, RET, RETN, RFK, RGMA, RGMB, RIDA, RIGI, RMDN1, RNASE1, RNASE3, RNASE4, RNASE6, RNASET2, RNPEP, ROBO1, ROBO2, ROR1, ROR2, RPIA, RRM2B, RSPO1, RSPO3, RSPO4, RTN4R, RTP4, S100A12, S100A16, S100A2, S100A4, S100A6, S100A7, SAA1, SAA2, SAA4, SAR1A, SAT2, SCARA5, SCARF1, SCG3, SCGB3A1, SCGN, SCUBE1, SCUBE3, SDF2, SDSL, SECTM1, SELENOW, SELL, SELP, SEMA3E, SEMA3G, SEMA4C, SEMA4D, SEMA5A, SEMA6A, SEMA6B, SERPINA1, SERPINA10, SERPINA11, SERPINA12, SERPINA3, SERPINA4, SERPINA5, SERPINA9, SERPINB13, SERPINB4, SERPINB8, SERPINE2, SERPINF1, SERPINF2, SERPING1, SERPINH1, SEZ6L, SFRP1, SFRP4, SFTPB, SFTPD, SH3BGRL3, SH3BP2, SH3GLB2, SHANK3, SHBG, SHH, SHMT1, SIGLEC1, SIGLEC12, SIGLEC14, SIGLEC5, SIGLEC6, SIGLEC7, SIGLEC9, SIRPA, SIRPB1, SLAMF7, SLITRK3, SLITRK5, SLITRK6, SMAP1, SMOC1, SMOC2, SMPD1, SMPDL3A, SNPH, SNX8, SOD3, SORD, SPARCL1, SPATA20, SPHK1, SPINK2, SPINK4, SPINK6, SPINT1, SPINT2, SPINT3, SPOCK2, SPOCK3, SPON1, SPON2, SPP1, SRA1, SRGN, ST3GAL1, ST3GAL6, ST6GALNAC6, STAMBP, STAMBPL1, STARD5, STAT6, SULT1A3, SVEP1, SWAP70, TAC1, TAGLN, TALDO1, TAPBP, TAPBPL, TBCE, TCL1A, TCN1, TCN2, TEC, TEK, TESC, TFF1, TFF2, TFF3, TG, TGFBI, TGFBR3, TGM3, THBS2, THBS3, THBS4, THG1L, THSD1, TIE1, TIMD4, TIMP2, TIMP3, TIMP4, TIRAP, TLR3, TMEM132A, TMEM132B, TMEM132C, TMEM132D, TMEM190, TNC, TNFAIP6, TNFAIP8, TNFRSF11B, TNFRSF1B, TNFRSF21, TNFSF12, TNFSF13B, TNFSF14, TNFSF8, TNXB, TP53I3, TPP1, TPSAB1, TPSB2, TPST1, TPST2, TRDMT1, TREM1, TREM2, TREML1, TREML2, TSTD1, TWSG1, TXNDC15, TXNDC5, TXNL4B, UBASH3B, UBLCP1, UCMA, UGDH, UGT1A1, UGT1A6, UNC5B, UNC5C, UROD, UROS, USP15, UST, VARS1, VEGFA, VIM, VIT, VNN2, VOPP1, VSIR, VTN, VWA1, VWA2, VWC2, WARS1, WFDC1, WFIKKN1, WFIKKN2, XXYLT1, YWHAB, ZFAND1
Column: iovs-67-2-21_s002.xlsx-Sheet22-Unnamed_13; iovs-67-2-21_s002.xlsx-Sheet22-Unnamed_19; iovs-67-2-21_s002.xlsx-Sheet27-Unnamed_13; iovs-67-2-21_s002.xlsx-Sheet27-Unnamed_19; iovs-67-2-21_s002.xlsx-Sheet32-Unnamed_13; and 3 more

Paper: PMC12889185 (part 2 of 4)
